Paper: PMC12035890
Gene lists read by software from the paper's tables and supplementary files (Rummagene). Names were converted to human gene symbols, whatever the organism studied; row order is not kept.

Column: ijbsv21p2396s1.pdf-0-GeneID
Genes (13): MARCHF11 CDH5 RBP2 PPARG CYP4F8 CPED1 ACTG2 TWIST2 TAS2R14 CTTNBP2 DYNLT3 MME NTSR2
